Paper: PMC12276353
Source: Rummagene, which extracts columns of genes from supplementary tables. Genes are given as human symbols even where the study used another organism, and not in the table's order.

Column: 41598_2025_12192_MOESM3_ESM.pdf-2-id
Genes (42): ADNP, AP3D1, AXIN2, B3GALT2, CDCA8, CILK1, CITED4, COL22A1, COL4A2, CPLX1, ECD, EPB42, FASTKD3, FOXD1, FXN, GPR45, HK3, IFT172, ITGB1BP2, LPL, LTB4R, MIDN, MYEOV, MYT1, NLRP3, NOB1, NR1I3, NUTM2A, OTOP2, PDE1B, PSMB7, RPS27L, RPS9, RTP3, SEC14L6, SHISAL2A, SIAH1, SLC22A5, STK32B, VSTM2B, ZFP41, ZNF112

Column: 41598_2025_12192_MOESM3_ESM.pdf-3-RGS12
Genes (44): ABHD16A, AMOTL2, ATP13A4, BCL7C, C3orf62, CCSER1, CDC42EP2, CHCHD10, DCAF8L1, EVA1B, FGF2, GOLGA3, GOLIM4, HDX, IRS2, KBTBD11, KCTD13, KLK9, KRTAP21-2, MMP20, MYH15, NCBP3, NFATC2, PCCB, PCSK9, PHKG1, PKD1, PLCH1, PLCL1, POU2AF3, PPP3CB, PTGR2, REPIN1, RS1, SLC2A2, SLC36A2, SMIM24, SSH3, STK11IP, TET3, TRIM6-TRIM34, TROAP, WNT7A, ZNF197

Column: 41598_2025_12192_MOESM3_ESM.pdf-4-STX10
Genes (46): ANXA10, ARHGAP20, ASTN1, C1QTNF7, CALHM3, COA5, DCTD, EML2, FAM114A1, FAM168A, FIMP1, FOXJ1, FUT1, GPR161, HASPIN, LMOD3, LSM4, LUM, MAD2L1, MEGF6, NPPC, NPY5R, NUP88, ONECUT2, OR52I2, OXTR, PASK, POLA2, PRAMEF2, PROX1, RNF20, RPP25, RRP12, SHTN1, SLC37A4, SMG6, SPATA31A1, SPRY2, TASP1, TENM1, UBE2J1, UBXN8, XXYLT1, ZNF284, ZNF683, ZP3

Column: 41598_2025_12192_MOESM3_ESM.pdf-5-ST8SIA5
Genes (45): AADACL4, ACER3, AGTR2, APOLD1, ATL1, BTF3, CMTM4, DALRD3, DECR1, DQX1, FAM110A, FRRS1L, GPR148, HNRNPF, IFNG, ITPKA, KCNK18, MMUT, MRTFB, NAB1, NDUFAF3, NFIC, NLRP7, NR2F1, NVL, PAGE4, PHC2, PIANP, PLA2G12A, PLCB2, PPP1CB, PRNP, PRPS1L1, RACK1, RAP1GAP2, RAPSN, ROR2, SDR39U1, SGSH, SNAPC4, SPATA12, STAC, STRN3, TYSND1, ZNF569

Column: 41598_2025_12192_MOESM3_ESM.pdf-6-PLK4
Genes (43): ACAA1, ARMS2, ATG16L2, BMP2K, CASP2, CEP44, CMKLR2, DDX17, DPYS, EEF2, GGH, GGT6, GLIS1, GNA15, GNG10, GPR4, H2AC25, HTR4, IGSF21, KIF2A, KRABD1, KRTCAP2, LCP1, LGALS7, MIB2, MPPED2, MRPS26, NCLN, NLGN4Y, NLRP1, NOPCHAP1, PITHD1, PLA2G6, PRRC1, PTGDR, RAI1, SCT, SIGLEC10, SLC5A3, SLC9D1, STK36, STKLD1, TAFA2

Column: 41598_2025_12192_MOESM3_ESM.pdf-7-BCR
Genes (42): ACSF3, ADAT1, ARPC5, BCCIP, C1orf159, C21orf58, COL3A1, DCAF15, HERC1, INHBB, LANCL1, LZTS1, MAOB, MCF2L2, MPC2, ONECUT3, OR4D10, PIP, PPIAL4F, PPP1R11, RAB11FIP1, RALA, RDH5, RYR2, SAXO5, SCEL, SPACDR, STMND1, TAL1, TIMM8B, TMEM14A, TMEM91, TRIM43, TRMT13, TTN, TUBA8, TWSG1, UBE2N, ZEB2, ZNF266, ZNF444, ZNF503

Column: 41598_2025_12192_MOESM3_ESM.pdf-8-CCDC168
Genes (37): ANGEL1, ATP1B1, CDK11B, CH25H, CLVS2, DCAF5, DDX20, DNAJC1, FAM216B, GSTA4, HTR1A, HYKK, INPP5F, ITGA3, LDB3, MAP4K4, MINK1, MTSS2, NCR3, NEFH, NEFL, NEUROG1, NOP10, PTK6, RAB8B, RGS10, RMND5B, RNF138, SCARA5, SLC22A1, SLC23A3, SLC38A11, SLC49A3, STK17A, TMEM239, ULK2, ZNF554

Column: 41598_2025_12192_MOESM3_ESM.pdf-9-KRTAP10-6
Genes (41): ABI1, ANKRD2, ANKRD26, ARRB1, BTBD8, BTG2, CACTIN, CIPC, CRELD1, ERCC5, ESRRG, FASLG, FOXB1, FOXD4L1, IFTAP, ISCA1, KBTBD12, KCNN4, LENEP, LRP1, LRRC72, LSM10, MAST1, NAPRT, NPAS1, OGG1, OR8D1, PCID2, PLCH2, PMFBP1, PRELID1, RALBP1, RAMAC, RPA1, SI, SNX16, VN1R2, VPREB3, WDR93, XRCC3, YOD1

Column: 41598_2025_12192_MOESM3_ESM.pdf-10-NDUFA6
Genes (15): BLOC1S4, CRHR1, FOXI3, GFRAL, HOXA11, KRTAP4-9, LCE1E, LCE2D, PPIAL4G, RIOK1, RPA3, RTKN, SLK, THAP7, VMA12
